Paper: PMC10708319
Gene lists read by software from the paper's tables and supplementary files (Rummagene). Names were converted to human gene symbols, whatever the organism studied; row order is not kept.

Column: molecules-28-07856.nxml--Parameter; molecules-28-07856.nxml--Unnamed_0; molecules-28-07856.nxml--Molecule
Caption: of bond angles in the TS geometry was calculated. These values are reported in **Table 8**  Difference of angles (GP-TS). The index of the nitrogen is according to Figure 2 numerationMoleculeA1B2C3D4E5F6G7
Genes (5): ARHGEF15, C3, MSH5, PLEKHM1, ATP5PF
